Paper: PMC5030476
Gene lists read by software from the paper's tables and supplementary files (Rummagene). Names were converted to human gene symbols, whatever the organism studied; row order is not kept.

Column: Table1.XLS-Candidate_target_genes-Candidate_target_genes_directly_regulated_by_miR-17-92_cluster_extracted_from_GSE5550
Caption: In all, we identified 288 candidate target genes in the microarray dataset GSE5550 (Table **S1**)  Click here for additional data file
Genes (288): HNF1B, CLTC, MED17, ATP2C1, SOX4, CCN2, PRC1, IMPDH1, TRPV6, MID1, MACF1, MPPED2, ERBB3, DDX3X, FOXF2, DBN1, RHOB, PIK3CA, UBL3, CLIP1, POSTN, RNF2, CNOT7, PHF20, ZFYVE9, SLC26A4, ABCB7, F3, SLC31A2, DDX5, RBMS1, GOLGA4, GFPT1, ITPR1, SOX21, NOX4, GATA2, SPOCK1, GRK6, MORF4L1, BAZ2B, WRNIP1, SEC11A, SYT1, CEMIP2, RNF19A, VLDLR, TGM3, RAP1A, CHST1, GET3, BTG3, ZMYND11, CDKN1C, RFX1, TUB, DRD1, PRRG1, RAF1, ID2, PPP1R12A, KIF23, ANXA7, ATXN1, TNFRSF12A, NEFL, CDS1, YTHDF2, SEC22A, ARFIP1, HIF1A, SERINC3, TRIM3, TXK, TRIM8, TGFBR3, HPRT1, CNTFR, TNKS, SLC6A8, DDX3Y, PLA2G10, GNB5, HIP1, ADRB1, PFKP, MRPL17, TNFAIP3, CHKA, FLNC, SMARCA2, RGS3, BNIP2, BCL7A, NEUROD1, ELK3, ACTC1, DICER1, FHL2, LRP2, NEFM, MYLIP, TBK1, ABR, ATP6V1B2, SCN1B, LBX1, CTSA, PTPRD, TFDP2, SNX3, RPS6KA2, HSPA2, ACTN1, CCNL1, CR2, ADM, TRIP11, EPS15, PRRG4, PLAA, IVNS1ABP, HOXD1, BAMBI, ITGB8, KLF13, ADD3, PTEN, PPP6C, MYCN, MSMO1, ARFGEF1, HBP1, TCFL5, NME7, CLOCK, RASA1, INSIG1, ARID4B, RAB23, SRPK2, ENC1, TSG101, PON2, WDR44, SLC25A12, NUP54, CNN1, MAP2K3, CAST, WDR1, SDC1, SGK1, TAF4, DCUN1D1, SRPRA, MAN2A1, ST3GAL5, NAGK, NCOA1, KCNJ2, CCL1, TRIM23, TRAK2, COL1A2, CD69, KPNA2, SAR1B, FASTK, RAP2C, RTN1, NRBP1, KCNA4, PI15, SMARCD2, LDLR, IGF1, PCDHA10, RAPGEF4, SPHK2, PAK6, TBR1, PNRC1, ZNF287, PLXNC1, CROT, RAD21, FGL2, ABCA1, ATP2B2, ZFPM2, AKAP11, DNAI1, ASAP2, GPR137B, NPAS2, RFX4, IGFBP3, GABRB2, NOTCH2, BTG1, CACNA1C, STAT3, S1PR1, DLC1, SIRT5, GALNT6, MAP4K3, GTF2H5, MAN1C1, TGFBR2, USP6, FBN1, PATJ, SCAF11, UBE2B, RBBP8, VSX1, KLHL27, PRKAA1, KLF10, TNKS2, NSF, THBS1, FOSL1, FRY, PCOLCE2, GPR6, IDH1, RSRC2, AFF1, TRIP10, TRPS1, ETV5, RNF6, NCOA3, VPS4B, PCDHA2, DHRS3, SOCS1, PSD, IGF2R, NR3C2, IRF2, MFHAS1, ZNF217, CCNT2, BCAT2, PTPN4, SLC9A6, CHAF1A, CHST7, GJA1, WBP4, GRSF1, MAGI2, WNT3, RNF4, URI1, UGP2, SLC24A3, ADCY3, COL4A3, PCDHA6, TGIF1, SOCS3, IGSF3, PSAP, RAB8B, TACC2, EIF4G2, PDCD1LG2, PTPRG, HIPK3, GAP43, LRP12, BCL3, DNAJB1, RAPGEF2, MAPK6, INTS6, ADSS2, EPHB3, MAPK4, KLF2, MAP3K8, SERTAD3, PDE4D
